Paper: PMC8861515
Gene lists read by software from the paper's tables and supplementary files (Rummagene). Names were converted to human gene symbols, whatever the organism studied; row order is not kept.

Column: DataSheet2.xlsx-Supplementary_Table_2-Supplementary_Table_2_Panel_genes_used_in_acute_leukemia_patients
Caption: Click here for additional data file
Genes (655): ABCA13, ABCB1, ABCB5, ABCC1, ABCC2, ABCG2, ABL1, ABL2, ACADM, ACKR3, ACSL3, ADAM29, ADAMTS1, ADARB1, ADCY2, ADCY8, ADD3, ADGRB3, ADGRL1, ADGRL2, ADGRL3, AFAP1, AFF1, AFF3, AGAP3, AHNAK2, AKAP9, ALK, ALS2CL, ANK3, ANKEF1, ANKRD36, ANKS1A, ANO5, ANPEP, AOX1, APC, APC2, ARHGEF28, ARHGEF37, ARID1A, ARID5B, ASPSCR1, ASTN1, ASTN2, ASXL1, ASXL2, ASXL3, ATF7IP, ATM, ATOH1, ATP2C2, ATRX, ATXN1, ATXN3, BACE2, BCL11B, BCL2, BCL6, BCL9, BCOR, BCORL1, BCR, BICRA, BIRC3, BIRC7, BLTP3B, BLZF1, BMPR2, BPTF, BRAF, BRCA1, BRCA2, BRD4, BRIP1, BSN, BTBD9, BTG1, BTK, BTLA, C3, CACNA1B, CACNA1E, CACNA1H, CAPN9, CARD11, CASK, CBL, CBLB, CCDC157, CCDC180, CCNA2, CCNB3, CCND3, CD79A, CD96, CDC42BPB, CDC42BPG, CDH1, CDH11, CDH13, CDH18, CDH9, CDK16, CDK4, CDK5RAP2, CDKN1B, CDKN2A, CDKN2B, CELSR1, CEP170B, CEP57L1, CFAP47, CGREF1, CHD1, CHD1L, CHD2, CHD3, CHD4, CHD5, CHD6, CHM, CHST9, CIC, CIITA, CILP2, CIROZ, CLDN22, CNOT6L, CNTN4, CNTNAP5, COL12A1, COL18A1, COL1A1, COL4A2, COL5A2, COL6A2, COL7A1, CREBBP, CRISPLD1, CRLF2, CSF1R, CSMD1, CSMD2, CSMD3, CSNK1A1L, CTAGE9, CTCF, CTNNA3, CTNNB1, CYLD, CYP2B6, DAAM2, DAPK1, DCHS1, DCK, DCLRE1C, DDC, DDX3X, DDX5, DENND2A, DENND5A, DGKH, DGKQ, DHFR, DICER1, DLG5, DMD, DNAH17, DNAH3, DNAH5, DNAH9, DNAJB6, DNHD1, DNM2, DNMT1, DNMT3A, DNMT3B, DOCK5, DOCK9, DOP1A, DPYD, DRD2, DRD5, DSPP, DST, DYRK1A, EBF1, EBP, ECT2L, EDNRA, EED, EGFR, ELF4, ELN, EP300, EPHA10, EPHA6, EPHA7, EPHA8, EPOR, ERBB2, ERBB4, ERC1, ERCC2, ERCC5, ERG, ERICH3, ERN2, ETV1, ETV6, EVI5L, EZH2, F13A1, FAM13C, FAM151A, FAM186A, FANCA, FANCB, FARS2, FARSA, FAT1, FAT2, FAT3, FAT4, FBLN7, FBN2, FBRSL1, FBXW7, FCRL3, FGFR1, FGFR2, FGFR3, FLNA, FLNC, FLT1, FLT3, FLT4, FMN1, FOXB2, FOXP1, FPGS, FRAS1, FREM1, FRG2C, FRK, FSIP2, FUBP1, FUS, GAB3, GALNT18, GART, GATA1, GATA2, GATA3, GET3, GLB1, GNAS, GNB1, GOLGA4, GOPC, GPBP1, GPC5, GPHN, GPR137C, GPR162, GPR45, GREB1, GREB1L, GRIA1, GRID2, GRIK1, GRIK3, GRIN2A, GRM2, GRM5, GRM7, GRXCR1, GSE1, GTF3C1, H1-5, H2AC11, H3-3A, HCN2, HDAC4, HDAC5, HDAC7, HEATR4, HELLS, HIP1R, HLA-DRA, HLF, HMCN1, HOXA3, HOXB1, HOXC11, HOXC13, HPRT1, HRAS, HS3ST4, HYDIN, ID3, IDH1, IDH2, IDH3G, IGF1R, IGSF9B, IKZF1, IKZF2, IKZF3, IL1RAPL1, IL2RB, IL33R, IL7R, ING1, INSRR, ITPA, ITPR3, JAK1, JAK2, JAK3, JAKMIP1, JMJD1C, JMY, JPH2, KAT6B, KCNH3, KCNMA1, KCNT2, KCNV1, KDM4C, KDM4E, KDM5A, KDM5B, KDM5C, KDM6A, KDM6B, KDR, KIAA1958, KIF1A, KIF1B, KIF26A, KIF2B, KIT, KLHDC4, KMT2A, KMT2B, KMT2C, KMT2D, KNDC1, KRAS, KSR2, LAMA1, LAMA5, LAMB2, LAMC3, LCK, LEF1, LEFTY1, LEKR1, LMO2, LNP1, LRP1B, LRP2, LRP6, LRRC15, LRRD1, LTBP1, LY75-CD302, MAGI1, MAP2, MAP2K4, MAPT, MBTPS2, MCAM, MDM2, ME1, MECOM, MECP2, MED12, MEGF9, MET, MGA, MKI67, MLH1, MLLT3, MLLT6, MMP13, MN1, MPDZ, MPL, MS4A2, MSH2, MSH6, MSI2, MTA2, MTCL3, MTOR, MTR, MTRR, MTTP, MUC16, MUC4, MUC5B, MUC6, MXRA5, MYB, MYC, MYH7B, MYO16, MYO3B, MYO6, MYO7B, N4BP2, NAALADL2, NAV3, NBN, NCBP2, NCKAP5, NEK6, NF1, NF2, NFIB, NFKB1, NFKBIA, NIPBL, NOTCH1, NOTCH2, NPM1, NR3C1, NR3C2, NRAS, NRXN1, NSD1, NSD2, NT5C, NT5C1A, NT5C2, NTRK1, NTRK3, NUP107, NUP210L, NUP214, OBSCN, OPLAH, OR5B12, P4HA2, PABPC3, PAG1, PARP4, PAX5, PCDH15, PCDH8, PCDHA8, PCK1, PCLO, PCM1, PCSK2, PDE1A, PDE4B, PDE4DIP, PDGFRA, PDGFRB, PDZD2, PER3, PHETA2, PHF6, PHGR1, PIK3CA, PIK3R1, PIM1, PKHD1, PKHD1L1, PLA1A, PLCH1, PLCXD3, PLEKHO2, PLXNA4, PMS2, POLR1G, POU2AF1, PPEF2, PPFIA2, PPP1R26, PPP1R9A, PRICKLE2, PRKCB, PRKCZ, PROKR1, PRORP, PRPS1, PRPS2, PRSS22, PSG1, PSTPIP1, PTCH1, PTEN, PTK2B, PTPN11, PTPN2, PTPRG, PTPRM, PTPRN2, RAB27A, RAF1, RAG2, RB1, RBM20, RBP3, RECQL4, RELN, RET, RFC2, RGS19, RIMBP2, RIMS1, RIT1, RNASE3, ROBO2, ROS1, RP1L1, RPGRIP1, RPL10, RPL5, RRN3, RTN1, RUNX1, RUNX1T1, RYR1, RYR2, SATL1, SCN5A, SEC16B, SEC24D, SEMA5B, SEMA6A, SENP6, SETBP1, SETD2, SF3B1, SH2B3, SHROOM2, SHROOM3, SIRT1, SLAIN2, SLC11A2, SLC1A6, SLC20A1, SLC22A6, SLC25A23, SLC29A4, SLC4A10, SLC7A3, SLCO1B1, SLCO4C1, SLITRK3, SLX4IP, SMARCA2, SMARCA4, SMARCB1, SMC4, SMO, SMYD3, SOCS1, SOX4, SOX5, SOX6, SPAG17, SPEF2, SPRED1, SPRR3, SPRY3, SPRY4, SPTB, SPTBN5, SS18, ST6GAL2, STAG1, STAG2, STIL, STK11, STT3B, SUZ12, SVIL, SYN3, SYNE1, TAL1, TASOR2, TBC1D9, TBL1XR1, TCF3, TDO2, TENM2, TERT, TET1, TET2, TET3, THBS2, TMEM132A, TMEM132D, TMPO, TMTC1, TMTC2, TNKS, TOP2A, TOX, TP53, TP63, TPR, TRAF3, TRAF7, TRIOBP, TRPC7, TRPM3, TRRAP, TSC1, TSC2, TSLP, TTLL11, TTN, TYK2, U2AF1, UBA2, UBE2D3, UBR4, UGGT1, UHRF1, UPF3A, UPP2, USH2A, USP35, USP7, USP9X, VCAN, VHL, VPS13B, VRTN, WDR17, WNK2, WRAP73, WRN, WT1, XAB2, XBP1, XDH, ZC3H18, ZEB2, ZFHX4, ZFP36L2, ZMIZ1, ZNF384, ZNF521, ZNF804B, ZRSR2, ZSCAN30

Column: DataSheet2.xlsx-Supplementary_Table_2-Unnamed_1
Caption: Click here for additional data file
Genes (217): ABCA12, ABCB7, ABCD1, ABCG2, ABL1, ABRAXAS2, ACTR5, AFDN, AKAP13, ANK2, ANKRD18A, ARHGAP26, ARHGEF12, ASXL1, ATRX, ATXN7L1, BCOR, BCORL1, BRAF, BRCA1, BRCA2, BRINP3, BRIP1, BSN, CACNA1B, CACNA1E, CBFB, CBL, CBLB, CBLC, CD101, CD74, CDH1, CDH23, CDKN1B, CDKN2A, CDKN2B, CEBPA, CEMIP, CHGA, CMYA5, COL12A1, CREBBP, CRISPLD1, CSF2, CSMD1, CSMD3, CTNNA1, CUX1, CYFIP1, DAXX, DDR2, DDX11, DDX18, DDX4, DGKQ, DIS3, DNAH17, DNAH9, DNMT1, DNMT3A, DNMT3B, DSPP, EED, EGFR, ELF1, EP300, EPHA10, ERBB4, ERG, ETV6, EZH1, EZH2, FANCA, FANCB, FANCC, FANCD2, FANCE, FANCF, FANCG, FANCI, FANCL, FANCM, FBXW7, FGFR1, FLG, FLT1, FLT3, FOXP1, GALNT18, GATA1, GATA2, GNAS, HIPK2, HNRNPK, HRAS, HYDIN, IDH1, IDH2, IKZF1, INVS, IRF1, ITGAX, JAK2, KDM2B, KDM5A, KDM6A, KDR, KIF2B, KIT, KMT2A, KMT2C, KMT2D, KMT2E, KRAS, KSR2, LAMC3, LCORL, LILRA3, LRP1B, MAP2, MAP2K5, MCRIP2, MECOM, MED12, MET, MMD2, MN1, MPL, MTA2, MTAP, MTMR8, MUC16, MUC2, MUC4, MYC, MYOM2, NAV3, NF1, NHP2, NLRP1, NOP10, NOTCH1, NPM1, NR5A1, NRAS, NRDC, NSD1, NTRK3, NUP98, OCA2, PALB2, PAX5, PCDHA13, PCDHB10, PDGFRA, PER3, PHACTR1, PHF12, PHF6, PKHD1L1, PKP3, PRDX2, PRPF40B, PRUNE2, PTCH1, PTEN, PTPN11, PTPRT, RAD21, RAD50, RAD51C, RB1, RIMS1, RINT1, RNF213, RORC, RUNX1, RUNX1T1, RYR1, SF1, SF3A1, SF3B1, SH2B3, SHC1, SI, SMC1A, SMC3, SOCS1, SPAG17, SPEG, SPI1, SRPK2, SRSF2, STAG2, STK17B, TCF4, TECTA, TERT, TET2, TGM2, THRAP3, TINF2, TMEM131, TP53, TRPM3, TYK2, U2AF1, U2AF2, USP9X, VCAN, WAC, WT1, XIRP1, ZAN, ZEB2, ZRSR2

Column: DataSheet2.xlsx-Supplementary_Table_2-Unnamed_2
Caption: Click here for additional data file
Genes (195): ABCA12, ABCB7, ABL1, ABRAXAS2, ACOX1, ACTR5, AEBP2, ANKRD11, ARHGAP26, ASXL1, ATM, ATRX, ATXN7L1, BCOR, BCORL1, BRAF, BRCA1, BRCA2, BRCC3, BRIP1, CALR, CBL, CBLB, CD101, CDH1, CDH13, CDH3, CDKN1B, CDKN2A, CDKN2B, CEBPA, CHGA, CREBBP, CSF1R, CSF2, CSF3R, CSNK1A1, CTCF, CTNNA1, CUX1, DAXX, DCLRE1C, DDX18, DDX4, DHX9, DICER1, DNMT1, DNMT3A, DPF2, EED, EGFR, EIF5B, ELF1, EP300, ERG, ETNK1, ETV6, EZH1, EZH2, FANCA, FANCB, FANCC, FANCD2, FANCE, FANCF, FANCG, FANCI, FANCL, FANCM, FBXW7, FLT3, GATA1, GATA2, GCAT, GNAS, GPR179, HCFC1, HEPACAM2, HIPK2, HRAS, IDH1, IDH2, IKZF1, INVS, IRF1, ITIH3, JAK2, JAK3, JARID2, KDM2B, KDM5A, KDM6A, KIT, KMT2A, KMT2C, KMT2D, KMT2E, KRAS, LAMB4, LCORL, LILRA2, LILRA3, LUC7L2, MAP2K5, MARK2, MECOM, MET, MLLT11, MMD2, MN1, MPL, MYC, NCOR1, NF1, NHP2, NLRP1, NOP10, NOTCH1, NPM1, NRAS, NRDC, NSD1, NUP98, OCA2, PALB2, PDGFRA, PDGFRB, PHF12, PHF14, PHF6, PHLPP1, PKP3, PLEKHG5, PRDX2, PRPF40B, PRPF8, PRUNE2, PTEN, PTPN11, PTPRD, RABEP1, RAD21, RAD50, RAD51C, RB1, RINT1, ROBO1, ROBO2, RORC, RPS14, RUNX1, RUNX1T1, SALL4, SAP130, SBDS, SETBP1, SF1, SF3A1, SF3B1, SFPQ, SH2B3, SMC1A, SMC3, SON, SOS1, SPARC, SPI1, SRPK2, SRSF2, SRSF6, STAG1, STAG2, STAT3, STAT5B, STK17B, SUZ12, TCF4, TDG, TERT, TET2, TGM2, TIMM50, TINF2, TP53, U2AF1, U2AF1L4, U2AF2, UBA2, UMODL1, UPF3A, WT1, ZAN, ZEB2, ZNF354C, ZRSR2

Column: DataSheet2.xlsx-Supplementary_Table_2-Unnamed_3
Caption: Click here for additional data file
Genes (102): ABCA13, ABCG8, ACTG1, ADAM18, ADAMTS20, ADAMTSL3, AGMO, AKAP11, ALMS1, ANK2, ANK3, ANKRD30A, ARID2, ASAP2, ASXL2, ATM, BCL6, BIRC2, BIRC3, BMP2K, BRAF, CARMIL1, CCND1, CD79A, CDK4, CDKN2C, COASY, CYLD, DHX32, DIS3, DNAH5, DSCAML1, EFNB2, EGR1, EIF4G2, EPB41L5, F8, FAT3, FBXL2, FGFR3, FLT3, FSIP2, FUT9, ICAM1, IRF1, IRF4, KDM6A, KRAS, LGMN, LRRIQ1, LTB, MAF, MAFB, MECOM, MKI67, MPEG1, MYC, MYD88, MYO10, NECAB3, NF1, NFKB1, NFKBIA, NRAS, NSD2, OR6S1, PCDHA13, PCLO, PCSK9, PDE4DIP, PEG3, PIK3CA, PLD1, PRDM1, PRKD2, PTEN, PTPRG, RAG2, RASA2, RB1, ROBO1, ROBO2, RPL5, RYR2, SCN7A, SEC31A, SEL1L2, SETD2, SF3B1, SI, SNX7, SP140, SP3, SPATA31D1, TENT5C, TGDS, TP53, TRAF3, USP29, XIRP1, ZFHX4, ZNF607

Column: DataSheet2.xlsx-Supplementary_Table_2-Unnamed_4
Caption: Click here for additional data file
Genes (41): ABCG2, ABL1, AKAP13, ANPEP, AXL, BCOR, BCORL1, CBL, CSF3R, DNAH9, ETNK1, ETV6, FANCD2, FCRL3, FOXO3, GATA2, GNAS, H1-4, HOXA9, IKZF1, JAK2, LRP2, MSI2, MTOR, MYB, NPM1, NUP98, PDGFB, PDGFRA, PHLPP1, PIK3CA, PIK3R1, PPM1D, RARA, RHOA, SETBP1, SF3B1, SHC1, SLC22A1, SMO, U2AF1

Column: DataSheet2.xlsx-Supplementary_Table_2-Unnamed_5
Caption: Click here for additional data file
Genes (176): ACTN2, ADAM28, ADAMTS12, ADGRB1, ALDH3A2, ANAPC2, ANKRD11, ANKRD17, ARFGEF1, ARHGAP32, ARID1A, ATM, ATR, B2M, BCL2, BORCS8, BRAF, BRCA1, BRD9, BTG1, CACNA2D1, CARD11, CASP8AP2, CBL, CCM2L, CCND1, CCR8, CD28, CD300C, CD58, CD79A, CD79B, CDKN1A, CDKN2A, CELA1, CHD3, CHEK2, CHSY3, CIDEC, CIITA, CIMIP2B, CMYA5, COL12A1, COL19A1, CREBBP, CTCF, DCHS1, DDX11, DDX3X, DENND2A, DGKB, DIAPH2, DIS3, DLGAP3, DMKN, DNAH7, DNM3, DNMT3A, DPY19L2, ENAM, EZH2, FAS, FAT3, FBLN2, FBN1, FBN3, FBXW10, FEZF1, FGFRL1, FLG, FOXO1, FYN, GNA13, H1-2, HEPH, HERC2, HLA-DQA1, HMCN1, IDH2, IL2RG, INTS8, IRF4, JAK1, JAK3, KCNH8, KDM4C, KIAA1614, KIF1C, KIF2B, KLF2, KMT2C, KMT2D, KRAS, LAMA1, LRP1B, MAPK1, MEF2B, MTMR8, MUC16, MUC2, MYD88, MYH7, MYL2, MYO19, NCOR1, NF1, NFKB2, NOP2, NOTCH1, NOTCH2, NRAS, NTRK3, NUTM2G, PCDH15, PCDHGA11, PCDHGA9, PCLO, PCSK5, PHACTR1, PIM1, PLCG1, PPIG, PPM1D, PRDM1, PRKG1, PRSS1, PTPN11, PTPN2, PTPRF, RASAL2, RHOA, RPL17, RUNX1, RUNX1T1, S1PR1, SCN9A, SDK2, SEC14L5, SH2B3, SLC13A5, SLC16A14, SLC22A16, SLITRK5, SMARCA4, SMYD1, SPTB, SRRM2, SRRM5, STAT3, STAT5B, STK11IP, STXBP3, TCF12, TENT5C, TET2, TMEM51, TNFAIP3, TNFRSF14, TNFRSF19, TP53, TP63, TRAF3, TRAF5, TRIM2, TSKU, TTN, TYW2, UNC79, UNC80, WDR17, WNT7B, WWOX, YLPM1, ZEB1, ZNF598, ZZEF1
